Paper: PMC6728979
Gene lists read by software from the paper's tables and supplementary files (Rummagene). Names were converted to human gene symbols, whatever the organism studied; row order is not kept.

Column: 13227_2019_135_MOESM2_ESM.xlsx-Vestigial-winged_UP-Unnamed_28
Caption: DE analysis identified 104**2**  Additional file 2: Table S4. All gene-clusters significantly differentially expressed across full-winged and vestigial-winged ecotypes (FDR ≤ 0.01), including annotations
Genes (54): RPL37 KRT18 MDH2 ITPR3 MET RPS23 RPL27A RPL4 RPS21 RPLP1 RPL3 OPN1SW HSPA1A AGO3 PKN1 TRAF3IP2 PLCL1 RPL32 RPS15 RPL26 AHCY EEF1A1 RPS26 NFIC RPS15A RPL34 RPS11 RPL18 ZFYVE21 RPL21 TMED2 OBSCN RPS3 DET1 TUBA4A ATP5F1A P4HB CASP7 RPL11 EMB RPS7 CNOT1 ACTA1 RPL7A RETREG3 RPS8 RPL12 PTP4A1 SRCAP RPL27 EEF2 RPS19 RPL15 SKIC2

Column: 13227_2019_135_MOESM2_ESM.xlsx-Vestigial-winged_UP-Unnamed_40
Genes (37): RPS15 RPL11 RPS11 CNOT1 RPL3 RPL27 MET RPL27A RPL4 RPL14 TST RPL26 RPL32 ATP5F1A RPL7A RPS7 RPL15 RPS8 RPL9 RPL18 RPL21 EMB RPS26 RPLP1 RPS2 EMD RPL12 RPL34 RPL37 PTP4A1 MDH2 NME1 RPS3 NFIC RPS15A RPS23 AGO3
